Gene lists read by software from the paper's tables and supplementary files (Rummagene). Names were converted to human gene symbols, whatever the organism studied; row order is not kept.

Genes (6): C2 C9 C7 C4A C3 C5
Column: molecules-25-05970.nxml--Exp_XRD
Caption: the XRD experimental result of the solid state, as shown in Figure 1c and **Table 2**  Density functional theory (DFT)-calculated angles (o) and bond lengths (Å) compared to the corresponding X-ray diffraction (XRD) experimental results (exp. XRD)C9C8C1C3C6C4C2C7O1

Genes (6): C3 C4A C7 C6 C2 C5
Column: molecules-25-05970.nxml--DFT_1

Genes (6): C7 C9 C3 C4A C2 C6
Column: molecules-25-05970.nxml--Unnamed_8

Paper: PMC7767059
